Paper: PMC11801579
Gene lists read by software from the paper's tables and supplementary files (Rummagene). Names were converted to human gene symbols, whatever the organism studied; row order is not kept.

Column: pone.0315637.s001.xlsx-E75_vs_E85-Unnamed_2
Genes (222): A2M, ABI3BP, ACSL5, ACSS3, ACTN2, ADIPOQ, AEBP1, AFM, AGT, AHNAK2, AHSG, AKR1B1, ALB, ALDH1L2, AMBP, ANXA6, APOA4, APOM, AQP1, ASNS, ATP1B1, BAG5, BAIAP2, BCAT1, CA2, CA3, CAPZA2, CASQ2, CAV3, CAVIN4, CBR3, CCDC43, CCER2, CCS, CDC42BPA, CDH11, CDH5, CFI, CFL2, CGNL1, CKM, CLU, COL12A1, COL14A1, COL1A1, COL1A2, COL3A1, COL7A1, CORO1A, CRABP1, CRABP2, CRNN, CRYAB, CRYM, CSRP3, CTBP2, DDAH1, DES, DMKN, DPP4, DSC1, DSG3, DSG4, EIF6, EMILIN2, EMILIN3, EPCAM, ERCC3, F2, FA2H, FABP5, FAR2, FBLN1, FBLN2, FBN2, FETUB, FKBP5, FMO2, FOLH1, FRAS1, GAP43, GC, GNG12, GYG2, H1-0, HSD17B11, HSPA4L, IGF2BP1, IGF2BP2, INA, ITIH2, ITIH3, ITIH4, IVL, JAM3, KCTD12, KLHL40, KLHL41, KRT19, KRT2, KRT3, KRT33B, KRT4, KRT71, KRT78, KRT79, LAMC2, LDB3, LOX, LVRN, MATN2, MBOAT2, MMP2, MOGAT3, MXRA5, MYBPC1, MYBPH, MYH1, MYH2, MYH3, MYH7, MYH8, MYL1, MYL11, MYL2, MYL3, MYL4, MYL6B, MYOM1, MYOM2, MYOM3, MYOT, MYOZ1, NEB, NEFL, NEFM, NFIC, NFIX, OBSCN, OLFML3, ORM1, OXCT1, P4HA2, PALM2AKAP2, PDLIM2, PDLIM3, PDLIM5, PDXK, PGM5, PLG, PLOD2, POSTN, PPIC, PRAF2, PROS1, PRPH, PSPH, PTGS1, PTK7, PTN, PTX3, PURA, PYGM, QSOX1, RBFOX1, RBP4, RCC2, RCN3, RECK, REEP5, REXO2, RNMT, RRBP1, RYR1, SCARA5, SCYL1, SDC4, SERF2, SERPINA5, SERPINA6, SERPINB3, SERPINF2, SLC2A1, SMARCC1, SMPX, SNCG, SNX18, SPINK5, SPP1, SPRR1A, SRL, SSC5D, STXBP2, TES, TF, TFRC, TGFBI, THBS3, THBS4, TMED3, TNC, TNNC2, TNNT1, TNNT3, TNXB, TPM2, TPMT, TPPP3, TPSB2, TRIM72, TTR, TUBB6, UCHL1, UNC45B, VCAN, VIRMA, VNN1, VPS33B, VTN, WFS1, ZNF185, ZYX

Column: pone.0315637.s001.xlsx-E85_vs_E95-Protein_symbols
Genes (34): ACSL5, APOBEC2, AQP1, CCDC43, CCER2, COL1A1, COL1A2, COL3A1, CRNN, DMKN, EIF1, GNG12, H1-0, HPX, HRG, INA, KRT3, KRT33B, KRT34, KRT4, KRT78, KRT79, MOGAT3, NIPSNAP3A, PDXK, RPL14, RPL24, RPL6, RPS8, SOAT1, SPINK5, STXBP2, TRIP11, VNN1

Column: pone.0315637.s001.xlsx-E95_vs_E105-Protein_symbols
Genes (318): AACS, AASS, ABHD14B, ABI3BP, ACAA2, ACACA, ACSL1, ACSL5, ACSM1, ACSS2, ACTA2, ACTN1, ACTN2, ACTN3, ADIPOQ, AFAP1L2, AGPAT3, AHNAK2, AHR, AHSG, AK4, AKAP12, ALDH2, ALDH3A2, ALDOA, ALPL, ANP32A, ANTXR1, ANXA5, ANXA6, AOC3, APOA2, APOBEC2, AQP1, ASPN, ASPRV1, ATP2A1, BASP1, BCR, BDH1, BIN1, BLVRB, CA2, CALU, CASP14, CASQ1, CASQ2, CAVIN1, CCDC43, CCER2, CD9, CDSN, CGNL1, CHD3, CKB, CKM, CKMT1A, CLCC1, CLCN5, CNN1, COL1A1, COL1A2, COL6A1, COL6A2, COL6A3, COLGALT1, CRABP1, CRABP2, CRAT, CRYAB, CSRP3, CST6, CTCF, CTSB, CTSH, CTSL, DBN1, DCLK1, DDAH1, DES, DHCR24, DHCR7, DMKN, DSC1, DSG1, DSG4, DSP, ECH1, ECHDC1, ECHS1, ECI2, ECM1, EFHD1, EFHD2, EIF1, EIF2AK2, EIF5B, ENO3, ENPEP, EPHX2, EPPK1, EZR, FA2H, FAAH, FABP4, FABP5, FAM25C, FAR2, FASN, FBP1, FKBP9, FLG2, FMO2, GALNT16, GATM, GCLC, GJA1, GLRX, GLUL, GNG12, GOLIM4, GPD1, GSTA2, GSTZ1, GUSB, GXYLT1, HADH, HBA1, HBB, HMGCR, HMGCS1, HMGN3, HPX, HRG, HRNR, HSPA12A, HSPA1B, HSPA2, HSPA4L, HSPB1, HTATSF1, IFIT1, IGF2BP2, INA, ITGA6, ITPA, KLC3, KLHL41, KLK10, KRT10, KRT13, KRT18, KRT19, KRT2, KRT25, KRT26, KRT27, KRT28, KRT3, KRT31, KRT32, KRT33B, KRT34, KRT35, KRT6C, KRT71, KRT72, KRT73, KRT74, KRT77, KRT78, KRT79, KRT8, KRT80, KRT82, KRT83, KRT84, KRT85, LAMA2, LAMA3, LAMA5, LAMB2, LAMC2, LAP3, LDB3, LDLRAP1, LGALS3, LGALS3BP, LGALS7, LRRC15, MAP1B, MBOAT2, MCAM, ME1, MOGAT3, MUC6, MX1, MX2, MYBPC1, MYH1, MYH10, MYH11, MYH14, MYH2, MYH8, MYL1, MYL11, MYO1D, MYOM2, MYOT, MYOZ1, NCAM1, NEB, NECTIN1, NEK1, NIPSNAP3A, NT5E, NUCLEOLIN, OAS2, OXCT1, PADI3, PAGE4, PALMD, PCK2, PDLIM3, PDLIM7, PDXK, PEX19, PKP3, PLCD1, PLIN2, PLIN4, PLOD2, PLOD3, PLRG1, PML, POF1B, POGLUT2, POR, POSTN, PPL, PRELP, PSAT1, PSPH, PTGS1, PTX3, PYGM, RBM3, RBP1, RBP4, RCN3, RDH5, RIGI, RPL14, RPL24, RPL6, RPS8, RYR1, S100A16, S100A2, S100A3, S100A4, SBSN, SCIN, SDC1, SDR16C5, SERF2, SERPINB2, SERPINB3, SERPINB5, SFN, SHMT1, SLC12A4, SLC2A1, SLC4A1, SLMAP, SMARCC1, SMPX, SMTN, SNTB1, SOAT1, SORBS1, SPINK5, SPRR1A, SPTA1, SPTB, SPTBN2, SRGAP2, SRL, SRPX, SSC5D, STMN1, SUPT5H, TACSTD2, TAGLN, TAGLN2, TCHH, TECR, TGM2, TGM3, THBS4, TMOD2, TNNC2, TNNT3, TPM1, TPM2, TRIM29, TRIM72, TRIP11, TUBA4A, UCHL1, VIM, VIRMA, VNN1, VSIG8, ZC3HAV1L, ZEB2, ZNF185
